Paper: PMC12141535
Gene lists read by software from the paper's tables and supplementary files (Rummagene). Names were converted to human gene symbols, whatever the organism studied; row order is not kept.

Column: 42003_2025_8157_MOESM1_ESM.pdf-5-Unnamed_3
Genes (5): ANKMY1 CSMD1 HS3ST3A1 IL23R NOD2

Column: 42003_2025_8157_MOESM1_ESM.pdf-5-Unnamed_4
Genes (7): ANKMY1 CAVIN1 CSMD1 HS3ST3A1 IL23R NKD1 NOD2

Column: 42003_2025_8157_MOESM1_ESM.pdf-7-Unnamed_3
Genes (7): ATG16L1 CARD9 HLA-DQB1 MST1 NOD2 SKAP2 THADA

Column: 42003_2025_8157_MOESM1_ESM.pdf-7-Unnamed_4
Genes (8): GRB7 IL23R JAK2 MST1 NOD2 PDGFB SKAP2 ZFP36L2

Column: 42003_2025_8157_MOESM1_ESM.pdf-8-Unnamed_2
Genes (9): CARD9 DENND3 FCGR2A GATD3 GRB7 INAVA MST1 NOD2 PDGFB
